Paper: PMC7901839 (part 2 of 2)
Gene lists read by software from the paper's tables and supplementary files (Rummagene). Names were converted to human gene symbols, whatever the organism studied; row order is not kept.

Column: supp_078519.120_Supplemental_Table_1.xlsx-Hoja1-Unnamed_2
Caption: Supplemental Material
Genes (1024): DMRTA1, TMEM14B, CCNH, NPIPB11, PTPN3, NUCLEOLIN, COP1, ATF2, MOK, TAF1A, ZNF568, PPP2R2B, ZSCAN32, ZNF608, NECAP1, SFMBT1, POTEE, GLMN, GPHRA, DENND4C, ENOX2, IL17RC, FAS, SP140L, PPP2R5C, SNAP91, STK26, UBE3A, LEPR, RAP1GDS1, FANCD2, ABLIM1, COPB2, KIFAP3, C21orf91, TBC1D31, KDM3A, PRPF40A, CARD11, PTGES3L-AARSD1, EIF4G1, STRA6, NGLY1, SRP19, CNTRL, MAP4K3, MELK, UNC80, EPC1, TTC33, SHISA5, USP4, DLST, RBM5, POLD2, ZNF266, ALPL, ZNF729, MOSPD1, EIF3K, CAV1, PHF19, CORIN, PNISR, TRAPPC10, XIAP, PTGR1, OCIAD2, RAB35, VRK3, PIP4P2, ABI2, TRMT11, GYPE, AHCYL1, DIO2, HSD17B13, MDM4, DHX30, INTS13, STK31, GMFB, ALG13, AK9, NRCAM, HARS2, OCRL, ADGB, PEX3, GHR, EHBP1, CD164, SECISBP2, DCP2, IFI27L1, MCTP2, ATP5PF, EIF3B, DISC1, TAF2, TMEM237, RFESD, L1CAM, GTF2I, AZI2, TSPAN12, ZDHHC20, MBIP, SHE, CAPRIN1, TRIP12, YTHDF3, TBCB, CD274, EIF3G, ENY2, MTMR8, SH3GLB2, ZNF451, PAFAH2, CLASP1, SYNE1, TRPC1, AP4S1, ARMH3, FAT1, BIVM, PLSCR4, NT5C3B, POLR1C, RTN3, HRH3, RPL24, RABL2A, LY6G5B, COPS3, ZNF778, SARNP, HACD2, PLRG1, ST6GAL1, PITPNB, CDO1, MXD4, FLVCR1, ZFP30, DYNC2H1, TINF2, EVA1A, SNRPD3, LIMA1, FAM3C, GCSH, NAP1L1, CALML6, TCF12, ATAD1, PRKAR2A, PARP8, CSE1L, PHC2, CCZ1B, NCAM1, NMU, ZNF195, ACADM, CARS1, PLXNC1, PPP6C, COL4A3, CAST, EIF3E, SUGT1, GTF2E2, PXK, TIMM50, THOC2, GNPDA2, NDUFAF2, LRRK2, CCDC32, TIA1, EWSR1, ZEB2, SUCO, EIF1, CIT, SLCO1B3, SCAF4, CENPM, CLNS1A, SEC62, CRHR1, GTF3A, ATXN2L, PPP5C, TMEM50A, PMM2, AGAP4, CPLANE1, EGFL8, COMMD3, CNPY2, TMEM231, FNBP4, HPS3, DDX55, ARHGEF28, SLCO2A1, SLC35G1, TANK, MTIF2, SDAD1, NSMCE2, IST1, HIF1A, TCERG1, NFYC, ALS2, NEK7, ULK4, PTHLH, CDC25C, CCDC174, MAP3K7, HDAC8, ZNF442, STAT1, TASOR, PCGF5, RPS29, GOLGA6B, CAMKMT, ARSK, PLAC8L1, CREBRF, RGPD1, RAN, ELOVL1, ZSCAN29, ATP1A3, TSC2, PIK3C2A, BCAS2, PDHB, TSPAN14, SCEL, CSMD3, RAB8B, FANCM, PLOD2, EIF4EBP3, ZNG1A, RSRP1, IFI44L, WDFY3, SENP5, RBIS, HLA-A, SPATS2L, GMNN, DONSON, MTO1, BLTP1, KANK1, IQCB1, PPP1R12B, PTPRT, SMN1, AIDA, PDCD10, SRPRA, NCOR2, MMP13, PRAME, STARD4, DYRK1A, PCM1, PPP2R5D, RAVER2, ATP5F1C, HERC6, NBPF10, CEP89, CNN3, LTAP1, NBPF8, MYO10, TRIM5, PHLDB2, HEPHL1, ADAM32, WASHC2A, THUMPD2, CD46, WNK1, CDC42, SMUG1, R3HDM1, PAQR3, ZNF562, SDHA, VPS41, EZH1, BAP1, ZCCHC7, RETREG1, AREL1, PPP1R12A, KITLG, NKIRAS2, KLC1, NSD3, CDKN3, TFAP2D, SWAP70, DCUN1D4, CCDC66, PDZRN3, GCLC, GOLGA6D, MET, GSAP, ECHDC1, CPSF4, UBE2Z, PGAP1, ARMC8, CASP8, RBM45, LEF1, SEMA6A, MTHFD2L, PITPNA, WASHC2C, KIAA1191, CCNY, BNIP3, SEC24D, STK3, PPHLN1, TDP1, MCFD2, RAD51AP1, QRICH1, ARHGAP22, JPT1, ARNT2, BPNT2, CACNB3, ZNF226, SANBR, SPINK5, ZNF10, SLC25A36, APOBEC3H, CENATAC, SPIRE1, FAM161A, DDB2, AMD1, TM7SF2, CDK2AP2, PRR5, PHF3, WDR48, USP54, NOP58, LARS1, NDUFAF6, SLC34A2, CCZ1, LCTL, NCBP1, MRPS5, SMNDC1, TRAIP, PPIF, SLC16A6, METTL6, COA8, GATD3, MPP7, DAB2, NME6, VPS35L, NT5DC2, SKA1, ZFP28, KATNA1, PRKACB, NCBP2, CAD, TSLIG1, TRMU, UBXN4, RHOT1, RBMX, FBXO25, KCTD9, ZNF512, SYT9, HERC4, PRKAA1, SMURF2, CHD2, CDC123, BBX, TRMT2B, PI4K2B, MON2, VSTM1, SRSF11, RALY, GGA3, IFT22, MRPL4, SSR3, SKA3, KNSTRN, MAP2K1, FAM13B, UROD, RPS23, KLHDC3, TAOK3, NBR1, HP1BP3, SGO1, RUNX2, DMXL1, SYCP2, CCNB1, NPIPB3, ENAH, APTX, MDGA2, BRWD1, RICTOR, FCGR2A, STX16, CD47, DCTN3, PHC3, CMC4, ATG12, SEC24C, MYOM1, PSD3, AGTPBP1, PPIP5K2, MIA3, CASD1, TUT7, ARAP3, IARS1, MCTS1, GPC4, NISCH, ANKRD27, ZHX3, DTX2, LZTFL1, ARMCX5, RIC1, ATP2B2, RTN4, COX7C, MATR3, EDRF1, SLC4A8, GOLGA6C, SF3B2, TIMMDC1, DICER1, ADGRV1, CLASP2, ITGB3BP, QTRT2, BRCA1, RAF1, DIAPH1, RAB3GAP2, PSMG2, ESR1, TRIM69, DOCK8, IFT25, NEDD4L, CHMP7, FAM13A, TP53I3, SEC22C, BTN2A2, HSPA14, CDK18, ZWINT, DTX3L, FGFR2, PPP6R3, DDX3X, USO1, PPIL3, BCO2, PDLIM5, TTLL4, TTLL9, CUL4A, CDK2, METAP1, HSPD1, AR, CEP192, SATB1, RHOQ, CDH10, AK2, XPC, RUNX1, RCL1, PSME4, LEPROTL1, GUK1, RPL37A, EIF1AY, DHFR, YTHDF2, CNOT1, TSEN2, USP37, LIAS, TRDN, OSMR, OARD1, RARS2, SRSF10, DDX47, MAP3K20, GULP1, TYW3, EXOSC3, GNL3, IL18, FLOT1, COPA, TMEM132A, REPS1, SLC7A11, NBPF9, MAX, DPH5, EIF4B, DLD, HPS4, SPAG9, CYP4V2, ABCC5, APEH, PLK4, TRPC4AP, IGF2R, GDI2, PFDN2, CMC2, DDX39B, SLC43A3, NEO1, CCNT2, DHDDS, SOAT1, RECK, ABCB4, ZCCHC10, VAMP2, AURKB, IL1RAP, UQCRB, BIRC5, WWTR1, PRELID3B, FBXO34, SHC1, EMSY, RABL6, MAP4K5, ZNF780B, RAB3IP, UQCRC2, HYDIN, ITSN1, NSFL1C, TCAF1, UBA5, SLC66A3, COXFA4, DOCK7, MTHFD1, CFL2, TP53BP1, C8orf76, PTK2, RAD51C, GALT, TGFBI, C1orf162, TTC21B, CAV2, FRY, ANKRD18A, NPM3, IQGAP2, ZFAND2B, TMEM106C, RAP1B, DNAH14, SETD2, NCK2, MLH1, RBM34, DDX11, SETD9, ZNF638, RPP30, SNX14, PCSK2, ADGRL2, LRRC70, DMAC2, GDAP1, PEX1, NOD1, PCLO, TNIP1, UBA3, CDK16, PILRB, IGF2BP2, NPRL3, MCL1, TATDN1, ZNF140, RSRC2, NAGK, GART, WIPF1, TPRG1, SIGLEC6, ISL1, TPT1, ANAPC1, NUDCD1, DCLRE1C, GGH, LIPA, GCFC2, GOLGA4, NDUFB9, PAK1, LIMCH1, FASTKD1, PHF20L1, CFAP58, UCHL5, COQ6, IL15, EXOSC2, LCLAT1, EPB41, TACC1, PLAT, ATP5PD, EPB41L3, NEURL4, BECN1, FXR1, NIPSNAP2, KIF24, LIFR, PSMG1, MTDH, DLG1, DNM1L, MAT2A, ATMIN, APPL1, ABCF3, CCDC150, SMARCC2, DNAH5, SERPINB13, MAGOHB, FAM133B, CCDC30, DNAJB11, KIF6, SLC1A1, PTEN, DBT, ZNF518A, SGIP1, RPL30, SP110, AK8, SUPT5H, GPHN, UHMK1, GTSE1, SEC31A, VPS52, TMPO, UBE2K, CYP20A1, CNOT8, RCAN3, MATN2, TLE1, MRTFA, TASOR2, RPL28, TMEM260, AFAP1L2, CDH8, ZC3H14, MLLT3, COG5, ACTR3, CKLF, ZNG1B, TMEM184B, POGZ, STIM2, MSR1, DPY30, PPARGC1A, LONP2, NME1, RPS2, SLC4A4, WDR26, RNF145, ITPR1, PPIP5K1, CDH12, FLAD1, RSRC1, BTN3A2, UBE4B, FBXO38, FHAD1, ENSA, PAM, HDAC9, EIF2AK4, XYLB, SNX17, RFC2, TOE1, HIGD1A, NUMB, TM9SF3, IKBKB, MAP1B, BROX, APBB2, ZNG1F, GNB1, CCT8, BANF1, MMS19, UBR1, NPIPB5, GALNT1, TMEM131, GFPT1, POGLUT3, SURF4, RAB1A, MYO19, SAFB, GLT8D1, TCOF1, INPP5A, MPHOSPH9, CENPU, ZNHIT3, USP9Y, ZNF92, SLC25A51, SMARCA2, BRD9, LGALS8, NOL8, MITD1, RIF1, PTPRE, SLC6A11, MARK3, CLINT1, HMCES, PPP1R7, GTF2H2C_2, TIMM9, PPT2, EVC, FBXO16, RAD52, PALM2AKAP2, PLEKHG3, AMACR, FHL1, MBNL1, MCM8, TRAPPC13, TENM2, TSPAN3, ZP3, ZNF567, CHEK2, CHKA, WDR41, NBPF1, MCUB, F11, CFAP221, TRNT1, USP3, ADSL, CDK15, TPD52L2, MMP24OS, PREPL, CLK1, AHCTF1, IFI16, TIMM23, CWF19L1, SFPQ, SLC25A40, TOMM70, NBPF11, TBC1D7, NDUFS3, IWS1, MOV10L1, DHX35, LCOR, MAP3K13, ERLEC1, CLDN12, PIBF1, GRSF1, DMD, HERPUD1, SOX5, BRD2, SERINC5, MIMS1, RFC4, LRRC4C, ADD2, MFF, NDUFB5, COQ2, NCAPH, MAST4, PRKAB2, SLC15A4, TCF7L2, EIF4E2, CFAP20DC, FOLH1, DOP1A, PSMD1, TMEM64, WSB1, KAT2B, DPH6, SPIDR, ISCU, MYO16, EXOC5, LAMA4, RBM6, UBE2F, RB1CC1, ODAM, ZNF667, SETD5, KMT5A, PFKFB2, BCL2L1, RSPH10B2, SNRPG, SNX2, CR2, PLSCR1, DDX60L, INTS8, NAV2, YIPF3, TFEC, OTOGL, DARS1, IMMT, HSPH1, NAP1L4, COPS7A, GIGYF2, POLE2, PSMD13, GPHRB, SLC38A9, ZNF346, RPS6KB1, RO60, PRKAG1, CHAC1, SP100, DCDC1, INIP, ERRFI1, MTX1, PSRC1, ZC3H7A, RBMS1, DDR1, CHD1, VRK2, TUB, HEATR1, ZFAND3, TMED7-TICAM2, KIF23, COX20, POLR1D, PRSS22, SMG7, BMAL1, DNAAF2, STK38L, PLAGL1, INTS6L, TLK1, RHOBTB3, SLC12A6, MRPS18C, NBN, GREB1L, MBD5, SNTG2, BBOF1, LARP1, ADGRD1, TRIM41, CAB39L, ARHGEF6, FBXL13, ZRSR2, ZNG1E, DNAJA1, GPBP1, RUFY2, NQO1, NKTR, TAPBP, AP1G2, NAA16, TCEAL9, IFNAR1, ZNF569, ZNF595, RPL4, PEX5L, ASAH2, ANK3, ANLN, UFD1, NEBL, RABGEF1, CAMK2D, USP14, KRT1, PHTF1, TENT2, MRPS28, LRRC37A3, RNF13, IFNAR2, PTTG1IP, ADAM19, BIRC6, JAKMIP2, BCL11A, ARHGAP29, TTLL7, RGS7, EFR3B, UBQLN1, PPP2R1A, G3BP1, INPP1, SUPT20H, RAP1A, GLDC, HACD1, MAOB, INPP5B, SPOP, SKP2, CCDC122, MYG1, RPS3, LPCAT3, HERPUD2, SFI1, ANKRD31, PIH1D1, GRB10, TMEM179B, FERMT1, KDM7A, DYRK4, METTL26, SLC1A3
